Paper: PMC1112590
Source: Rummagene, which extracts columns of genes from supplementary tables. Genes are given as human symbols even where the study used another organism, and not in the table's order.

Column: 1471-2164-6-55.nxml--Gene
Caption: identified 156 probes representing 149 differentially regulated genes at the 99.9% confidence level, Table **2**  Differentially expressed genes from three analyses. ANOVA of xenograft data vs parental cell lines found 149 differential genes (designated ' Ap'), Linear discriminant analysis found 54 genes (designated 'LD') and ANOVA of individual xenograft tumors yielded a consensus of 12 genes (designated 'Ai'). For each gene, its presence is denoted by '1' and its absence noted by '0'. The maximum MANOVA Pvalue is reported along with the aggregate ratio (designated by 'R'). For genes with multiple independent probes, the probe reporting the maximum Pvalue is shown. Seven genes common to all three lists are in bold textLAMB3ANGPTL4COL1A1PCDHB9GPR57GP2PTGER3KITLGRAP2BCOL5A1SEPP1CXCL1TNCLTBP1PRSS11FN1FZD1SPP1IGFBP7RNASE4CHODLNOVCOL12A1MAGP2GPR23TLL1GPR44MGC2376NPY1REMP3HLA-AGNAO1CCR5C20orf52SORCS3PF4SPINK2IGSF6GPR110OR1J5BGLAPGALR2HCN2CD81OGFRGPR6OMPCMA1DKFZP564DOCHRM1PYYFGF19AGTR2SSTR3TMPOTAS2R16ADORA2BGPR10ADCYAP1R1OR1F10HDGFCD151PDAP1A1BGLIPFPBEFART-4C1QTNF3SLC39A4IFNGR2ENT3SERPINC1NRP1CACNA1HCD44STC2DLK1F2REMP2HBE1BSGGPR80APOB48RAMELYIL26TRPM5ENSAOR1F1GP3STBDNFPLXN3APMCF1SCAMP1PALMDMMP8MFAP3SPAG11A2MNET-2CXCL11KLRB1TFCOL14A1IL7COL9A1CCR4FPR1FAPOPCMLGPR145GFRA3EDN3IL12BCXCR4PCSK5NID2ITGA4KIAA1870FBLN5TRPV2FGF23TEM5CR1GPA33CLCA4TIMP3MMP10FUT8FIBL-6V1RL1EBI2ADAM28GPLD1CPEPHA3KLK11OR7A17IFI27RNASE6SELPLGCST7LEC3TSHRMC2RSV2SERPINA4ANGPT2LOC84664RNASE1HAS1SLC16A8CD164FSTL1IL8KTN1RBP4COL5A2TSPAN-3CD63IGFBP3PLEC1CXCL2GPR48FLJ20559LAMB1COL4A1TFPI2ESR1SLC11A3EFNA1KLK13AB065858MMP7INHBBPI3
Genes (166): A1BG, A2M, ADAM28, ADCYAP1R1, ADGRA2, ADGRF1, ADGRL3, ADORA2B, AGTR2, AMELY, ANGPT2, ANGPTL4, APOBR, BDNF, BGLAP, BSG, C1QTNF3, CACNA1H, CCR4, CCR5, CD151, CD164, CD44, CD63, CD81, CHODL, CHRM1, CLCA4, CMA1, COL12A1, COL14A1, COL1A1, COL4A1, COL5A1, COL5A2, COL9A1, CP, CR1, CST7, CXCL1, CXCL11, CXCL2, CXCL8, CXCR4, DLK1, EDN3, EFNA1, EMP2, EMP3, ENSA, EPHA3, ESR1, F2R, FAP, FBLN5, FGF19, FGF23, FN1, FPR1, FSTL1, FUT8, FZD1, GAL3ST2, GALR2, GFRA3, GNAO1, GP2, GPA33, GPLD1, GPR183, GPR6, HAS1, HBE1, HCN2, HDGF, HLA-A, HMCN1, HTRA1, IFI27, IFNGR2, IGFBP3, IGFBP7, IGSF6, IL12B, IL26, IL7, INHBB, ITGA4, KITLG, KLK11, KLK13, KLRB1, KTN1, LAMB1, LAMB3, LGR4, LIPF, LPAR4, LTBP1, MC2R, MCHR2, MFAP3, MFAP5, MMP10, MMP7, MMP8, NAMPT, NID2, NOB1, NPY1R, NRP1, OGFR, OMP, OPCML, OR1F1, OR1J2, OR7A17, OXGR1, PALMD, PCDHB9, PCSK5, PDAP1, PF4, PI3, PLEC, PLXNA3, PRLHR, PTGDR2, PTGER3, PYY, RAP2B, RBP4, RNASE1, RNASE4, RNASE6, ROMO1, SCAMP1, SELENOP, SELPLG, SERPINA4, SERPINC1, SLC16A8, SLC29A3, SLC39A4, SLC40A1, SORCS3, SPAG11B, SPINK2, SPP1, SRPRB, SSTR3, STC2, SV2A, TAS2R16, TF, TFPI2, TIMP3, TLL1, TMPO, TNC, TRPM5, TRPV2, TSHR, TSPAN12, TSPAN3, VN1R1
